Paper: PMC11021247
Gene lists read by software from the paper's tables and supplementary files (Rummagene). Names were converted to human gene symbols, whatever the organism studied; row order is not kept.

Column: 11248_2024_381_MOESM2_ESM.docx-0-PAM
Genes (11): AGA CAT GAA GCA GCG GGT1 GLS GUCY2C ITGA2B MPG UGT8
